Paper: PMC7054775
Source: Rummagene, which extracts columns of genes from supplementary tables. Genes are given as human symbols even where the study used another organism, and not in the table's order.

Column: izz284_suppl_supplementary_table_1.docx-0-Surfacemarker
Caption: Labeling of human leucocytes was performed according to **Supplementary Table 1**  Click here for additional data file
Genes (18): CXCR3 CD8A SELL ITGAE CD4 CCR10 IL7R CD14 CD163 CD69 FCGR1A CD38 CD27 CD19 CCR7 MRC1 CCR6 CRLF2
